Paper: PMC10646102
Gene lists read by software from the paper's tables and supplementary files (Rummagene). Names were converted to human gene symbols, whatever the organism studied; row order is not kept.

Column: 41698_2023_471_MOESM3_ESM.xlsx-DEGs_unique_to_brain-DEGs_MBM_vs_ECM
Caption: (DEGs) were identified between MBM and ECM and between MBM and PCM (Supplementary Data **3**)  Differentially expressed genes between MBM and ECM or PCM
Genes (53): ABI3BP, ADORA3, ANGPTL2, ANO1, AQP4, BCAS1, BGN, CCDC80, CCL19, CCL21, CILP, CNTNAP4, COL12A1, COL14A1, COL15A1, COL1A1, COL1A2, COL3A1, COL5A1, COL6A1, COL6A2, COL6A3, CTNND2, DPT, ERMN, FGF7, FKBP5, FNDC1, GFAP, GREM1, HBA1, HBA2, HBB, IL1R2, ITIH2, LOXL1, LRRC15, LUM, MFAP4, MMP9, MXRA5, PDGFRA, PF4, POSTN, PPBP, RARRES2, SFRP2, SLIT2, SPOCK3, SULF1, SVEP1, VSIG4, ZIC1

Column: 41698_2023_471_MOESM3_ESM.xlsx-DEGs_unique_to_brain-DEGs_MBM_vs_PCM
Caption: (DEGs) were identified between MBM and ECM and between MBM and PCM (Supplementary Data **3**)  Differentially expressed genes between MBM and ECM or PCM
Genes (27): ABI3BP, AQP4, C7, CCL21, COL15A1, COL1A1, COL3A1, COL6A1, COL6A2, COL6A3, DPT, F2RL2, FKBP5, GFAP, GREM1, HBA1, HBB, ITIH2, KRT14, KRT5, LRRC15, MXRA5, PF4, POSTN, SFRP2, SLC6A1, VSIG4
